Paper: PMC9220854 (part 1 of 4)
Gene lists read by software from the paper's tables and supplementary files (Rummagene). Names were converted to human gene symbols, whatever the organism studied; row order is not kept.

Column: jciinsight-7-153045-s290.xlsx-Differentiated_epithelial_cells-Enteroendocrine_EE
Caption: Supplemental table 4
Genes (162): ACADSB, ACSL6, ADGB, ADGRF5, ADORA3, ADPRM, AKNA, AMBP, AMIGO2, ANXA6, AP3B2, APBB1, APLP1, BAIAP3, BCO1, BEX1, BEX2, BEX3, BTBD17, CACNA2D1, CARMIL3, CBFA2T2, CCK, CDK2AP1, CELF3, CERKL, CHD7, CHGB, CHST11, CIDEA, CLXN, CNOT6L, CPLX1, CPLX2, CTIF, DISP2, DNER, DOCK4, EMB, FABP5, FAM135A, FAM43A, FEV, FFAR1, FHIP1B, FOXA2, GALR1, GALR3, GATM, GCK, GDAP1L1, GFRA1, GFRA3, GHRL, GNG4, GOLGA7B, GOLIM4, GPR119, GPX3, HNRNPH3, HRH3, IDS, INSM1, ISL1, KCNB2, KCNH6, KCNK16, KIRREL2, KLHDC8B, KLHL31, KLHL32, LHFPL2, LHX1, LRP11, LYPD1, MAGED1, MAML3, MAP1B, MAP3K15, MAP9, MAPK15, MAPK8IP2, MAPKBP1, MAPRE3, MARCKS, MREG, MYT1, NCALD, NEFM, NEK5, NEUROD1, NEUROD2, NEUROG3, NKX2-2, OLFM1, PAM, PARP6, PAX4, PAX6, PCP4L1, PCSK1, PCSK1N, PDE11A, PDE1C, PEG3, PHLDB2, PITPNC1, PKIA, PLK5, PLXNB1, PNMA8A, PRKAR1B, PRNP, PRODH2, PTPRN, PTPRU, PWWP3B, RAB31, RAB36, RAPGEF4, RASD1, RBFOX2, RESP18, RFX6, RIIAD1, RIMBP2, RNF122, RPH3AL, RUFY2, SCARB1, SCG2, SCG3, SCG5, SCGN, SCN3A, SH2D5, SLC26A4, SLC35D3, SLC39A2, SLC8A1, SNAP25, SPHKAP, SPRED3, SSTR1, SSTR5, SYP, SYT13, TAC1, TEKT2, TH, TMEM106C, TMEM130, TMEM182, TOX3, TRIT1, TRPM2, TUBB3, UNC13A, VIM, VWA5B2, XPNPEP2, ZC3H12C

Column: jciinsight-7-153045-s290.xlsx-Differentiated_epithelial_cells-L-cell
Caption: Supplemental table 4
Genes (12): CHCHD10, FAM3D, GCG, ITM2C, PHGR1, PYY, S100A10, S100A6, SLPI, TIMP1, UCN3, VIM

Column: jciinsight-7-153045-s290.xlsx-Differentiated_epithelial_cells-Enterochromaffin
Caption: Supplemental table 4
Genes (22): AGR2, CHGA, CHGB, CISD1, CRYBA2, DDC, EIF3G, ELOB, FEV, GULP1, IGFBP3, MS4A8, PRAC1, RAB3B, RAMP1, RGS2, SLC18A1, SLC38A11, SMIM24, SYT1, SYT13, TPH1

Column: jciinsight-7-153045-s290.xlsx-Differentiated_epithelial_cells-Absorptive
Caption: Supplemental table 4
Genes (394): ABAT, ABCC2, ABCD3, ABCG2, ABCG5, ABCG8, ABHD3, ABHD6, ABR, ACAA2, ACAD11, ACADM, ACBD4, ACE, ACE2, ACOT11, ACOT9, ACOX1, ACP5, ACP6, ACSL5, ACTN4, ACY1, ADAMTSL5, ADGRG7, ADH4, ADIPOR2, ADTRP, AGMO, AGPAT2, AHNAK, ALAS1, ALDH18A1, ALDH1A1, ALDH1L1, ALDH9A1, ALDOB, ALPI, AMN, ANPEP, AP2A2, APOA1, APOA4, APOB, APOC3, APRT, AQP11, ARG2, ARHGAP26, ATP1A1, ATP6V0A2, BAIAP2L1, BCHE, BCL2L15, BCO2, BMP3, BPNT1, BTNL2, CASP1, CASP6, CASP7, CAST, CBLC, CCDC134, CCDC88C, CCL25, CCS, CD36, CDA, CDC42EP2, CDH17, CDKN2B, CEACAM20, CHCHD7, CHP2, CIDEB, CKB, CLCN2, CMBL, CNDP2, COBL, CORO2A, COX7A1, CRAT, CREB3L3, CST6, CTSS, CYB5B, CYB5R3, DAB1, DECR1, DGAT1, DGAT2, DGKQ, DHRS1, DHRS11, DLST, DNM1, DNPEP, DPEP1, DPYD, DQX1, DUSP12, EDN2, EDN3, EHHADH, EMP1, ENO1, ENPEP, ENTPD5, EPHA1, EPHX2, ERBB3, EXOC3L4, EZR, FAAH, FABP1, FAHD1, FAM234A, FAM3B, FAM78A, FARP2, FCGRT, FEZ2, FHIP1A, FMO4, FMO5, FRK, FRMD8, GALM, GALT, GCNT2, GDA, GGACT, GGT1, GNA11, GNG12, GNPDA1, GPD1, GPR155, GPT, GRAMD2B, GSDMD, GSTA1, GSTA4, GSTK1, GSTM3, GUCD1, HACL2, HADH, HADHA, HAGH, HDHD3, HECTD3, HKDC1, HNF4G, HPGD, HSD17B2, HSD17B4, HSD17B6, IDH1, IFNGR2, IGSF5, IGSF9, IL17RC, IL18, IRAK2, ITGA3, ITPK1, KBTBD11, KCNK5, KHK, KIFC3, KLC4, KRT20, LAD1, LCT, LGALS3, LIPE, LMBR1L, LPCAT3, LPGAT1, LRP1, LRRC19, LYPLA1, MAF, MALL, MAOA, MAOB, MCU, MDH2, MEP1A, MEP1B, MERTK, MGAM, MGAT4C, MIA2, MICAL2, MME, MNMIP1, MOCOS, MOGAT2, MPP1, MS4A10, MS4A18, MTTP, MVP, MYL12B, MYLK, MYO1D, MYO5B, MYO7A, NAALADL1, NAPRT, NAT8, NEK3, NET1, NIPSNAP3B, NKIRAS2, NLRP6, NPC1L1, NR1H3, NR1I3, OCM, OGDH, OPTN, OSGIN1, PAPSS2, PAQR7, PARP9, PCCB, PCSK5, PCYT1A, PDGFB, PEPD, PEX11A, PEX19, PFKFB4, PGD, PGM2, PHETA1, PHGR1, PIGQ, PLA2G12B, PLD1, PLIN3, PLPP1, PLS1, PM20D1, PPARGC1A, PPP1R14D, PRAP1, PROZ, PRXL2B, PTDSS1, PTK6, PTPRH, PTTG1IP, PXDC1, RAB11FIP3, RAB17, RBP2, REEP6, REG3A, RETSAT, RFK, RHBG, RHOD, RILP, RMDN3, RNF13, RUFY3, RXRA, S100G, SAR1B, SAT1, SCO2, SCP2, SEC23A, SEMA4G, SFT2D2, SFXN1, SGPL1, SH3TC1, SHPK, SIDT2, SLC11A2, SLC13A1, SLC13A2, SLC15A1, SLC16A5, SLC18B1, SLC22A1, SLC23A2, SLC25A34, SLC25A36, SLC25A37, SLC25A45, SLC26A3, SLC26A6, SLC27A4, SLC28A1, SLC2A2, SLC2A9, SLC31A1, SLC34A2, SLC35F5, SLC37A4, SLC39A4, SLC39A5, SLC3A1, SLC3A2, SLC43A2, SLC46A1, SLC51A, SLC51B, SLC52A2, SLC5A1, SLC5A11, SLC5A9, SLC6A4, SLC7A7, SLC7A8, SLC7A9, SLC9A2, SLC9A3, SMLR1, SMPDL3A, SNX13, SNX9, SOAT2, SOWAHA, SPHK1, SPINT1, SPNS2, SPSB1, SQOR, SRXN1, ST3GAL4, STOM, STX12, SULT1B1, SULT2B1, TAX1BP3, TBC1D14, TBC1D22A, TBC1D24, TCN2, TEP1, TFG, TGFBI, THNSL2, TICAM1, TKFC, TM4SF5, TM6SF2, TMEM106A, TMEM120A, TMEM135, TMEM139, TMEM230, TMEM236, TMEM252, TMEM253, TMEM37, TMEM41A, TMEM82, TMEM86A, TOB1, TOR1AIP2, TREH, TRIM31, TSC22D3, TSPAN15, TSTD1, TUBAL3, TXLNG, TXNDC17, TYMP, UGDH, UGT1A1, UGT2A3, UPP1, URGCP, VAT1, VIPR1, VMP1, VWCE, XDH, XKR9, XPNPEP1, ZDHHC7, ZFYVE21, ZZEF1

Column: jciinsight-7-153045-s290.xlsx-Differentiated_epithelial_cells-Tuft
Caption: Supplemental table 4
Genes (458): A4GALT, ABCA3, ABCC3, ABHD16A, ABHD2, ABHD5, ACACB, ACOT7, ACSL4, ACSS2, ADAM22, ADCY5, ADH1A, AFDN, AGT, AJUBA, AK7, AKR1B10, ALDH2, ALDH3A2, ALKBH7, ALOX5, ALOX5AP, ANGEL1, ANKRD12, ANXA11, ANXA4, AP1S2, APOBEC1, ARAP2, ARF3, ARHGAP4, ARHGAP8, ARHGEF2, ARHGEF28, ARL5A, ARMCX1, ARPC5, ASAH1, ATAT1, ATF7IP, ATP13A2, ATP2A3, ATP2B2, ATP6AP1, ATP6V1D, ATP8A1, ATXN1, AVIL, B4GALT4, B4GALT5, BASP1, BCL2L14, BICD1, BMP2, BMX, BPGM, BRMS1, BUB3, C2, CABLES2, CACHD1, CACNA2D2, CALML4, CAMK2B, CAMKK2, CAMTA2, CAP1, CAPG, CARD10, CASP3, CBLB, CBR3, CCDC28B, CCDC68, CCNJ, CD24, CD300LF, CD37, CD47, CDC42SE1, CDHR5, CDKN1A, CHAT, CHDH, CHI3L1, CHN2, CIB2, CKAP4, CLIC4, CLMN, CMIP, CMTM3, COPRS, CPEB4, CPM, CPNE3, CPNE5, CPVL, CROT, CSK, CWH43, CYP17A1, CYRIA, CYRIB, CYSTM1, DAPP1, DCLK1, DCP1B, DDAH1, DDAH2, DESI1, DGKI, DMXL2, DPYSL2, DSP, DTNB, DUSP14, DVL1, EEF2K, EHF, EML3, ENC1, ENPP4, EPHA4, EPPK1, ERO1B, ESPN, ESYT1, ETHE1, EXPH5, FAM117B, FAM171A1, FAM221A, FBXO25, FES, FFAR3, FN1, FNBP1, FOLR1, FRYL, FUT2, FYB1, GABARAPL2, GADD45A, GALK1, GCNT1, GDE1, GFI1B, GGA2, GIMAP1, GIMAP5, GIMAP8, GLYCTK, GMIP, GNA14, GNAI2, GNG13, GPCPD1, GPRC5A, GPRC5C, GRAMD1C, GYG1, GYS1, H2AC25, HACD3, HAP1, HCK, HDAC6, HEBP1, HIVEP2, HK1, HMX2, HMX3, HOMER3, HPGDS, HSBP1, HSBP1L1, HSF2, HSPA4L, IFI27L1, IFITM1, IFNAR2, IFT25, IL13RA1, IL17RB, IL25, IL4R, ILDR1, INPP5B, INPP5D, INPP5J, IQSEC1, IRAG2, ITPR2, ITPRID1, JADE1, JARID2, JMY, KALRN, KCND3, KCNJ16, KCNQ4, KCTD12, KCTD13, KCTD15, KDM4A, KIF21B, KIT, KLF3, KLF6, KLHL28, KMT2A, KRT18, KRT222, KRT23, LCA5, LECT2, LIMA1, LIMD2, LMAN2L, LMBR1, LMF1, LMTK2, LPCAT4, LRCH4, LRRC42, LTC4S, LY6G6D, LY6G6F, LYN, LZTS2, MADD, MAN2A1, MAP1A, MAP4K4, MATK, MCUB, MGST3, MICAL1, MICAL3, MINDY3, MLIP, MN1, MOCS2, MORF4L1, MOV10, MSI2, MTMR11, MYADM, MYO1B, MYO6, MYRFL, MYZAP, NARF, NAV2, NCF2, NDUFAF3, NEBL, NEK7, NFATC1, NFE2L3, NPTN, NRBP2, NSF, NSFL1C, NT5C3A, NUDT14, OAS2, OGDHL, OMD, OPN3, OSBPL3, OTUD7B, P2RX1, PACS2, PALLD, PDCL, PDE6D, PDE9A, PDPK1, PFKFB3, PGM2L1, PHLDA1, PIGC, PIK3CG, PIK3R3, PIK3R5, PIM3, PIP5K1B, PIP5KL1, PKP1, PLA2G4A, PLAAT3, PLCB2, PLCG2, PLD2, PLEK, PLEKHG5, PLEKHO2, PLEKHS1, PLK2, PNPLA3, PNPLA6, POU2F3, PPARG, PPP1R14C, PPP1R3B, PPP3CA, PPT1, PRCP, PROX1, PRR15, PRSS53, PSD3, PSTPIP2, PTGS1, PTPN18, PTPN6, PTPRA, PTPRC, PTPRJ, PYGL, RAB4B, RAB5B, RABGAP1, RABGAP1L, RAC2, RBM38, RDX, REEP5, RFLNA, RGL2, RGS13, RGS14, RGS19, RGS2, RGS22, RHBDF1, RHOC, RHOG, RILPL2, RIT1, RMDN1, RMND5A, RUNX1, S100A1, S100A11, SAMD14, SAMD9L, SCAND1, SEC14L1, SERPINI1, SFXN3, SH2D7, SHKBP1, SIAE, SIGLEC5, SIK1, SIRT5, SKAP2, SLC16A2, SLC18A3, SLC25A12, SLC26A2, SLC27A1, SLC41A3, SLC4A2, SLC4A7, SLC4A8, SLC9A9, SLCO4A1, SMPX, SMTN, SMUG1, SNRNP25, SOCS1, SORT1, SOX9, SPA17, SPIB, SPIRE2, SSX2IP, ST18, ST6GALNAC6, STARD5, STAT2, STK38, STK40, STOX2, STRADA, STRIP2, STX3, SUCNR1, SUCO, SUFU, SVBP, SVIL, TAS1R3, TBC1D1, TBCB, TCTA, TEAD1, TFPI2, TIPARP, TLCD3A, TLE3, TM4SF4, TMEM116, TMEM121, TMEM141, TMEM158, TMEM160, TMEM176A, TMEM176B, TMEM229A, TMEM245, TMEM38B, TMEM45B, TMEM51, TMEM65, TMEM74B, TMEM9, TNFAIP3, TOR4A, TPPP3, TRAK1, TRIB2, TRIM38, TRIM40, TRPM5, TSPAN6, TTLL10, TTLL11, TTLL7, TUBA1A, TXNDC16, UBE2J1, UBL7, UBTD1, UNC5B, USP49, USPL1, VAMP8, VAV1, VDAC3, VPS53, WDFY2, WDR7, WNK2, YPEL2, YPEL3, ZBTB41, ZDHHC17, ZFHX3, ZFTRAF1, ZMIZ1, ZNF512B

Column: jciinsight-7-153045-s290.xlsx-Differentiated_epithelial_cells-Goblet
Caption: Supplemental table 4
Genes (381): AACS, ADAM9, AGR2, ALDH3B2, ANG, ANK3, ANO7, ANXA3, APPL2, ARF4, ARFGAP1, ARFIP2, ARL1, ASNS, ASPH, ATF4, ATOH1, ATP2C2, B3GNT3, B3GNT5, B3GNT7, BACE2, BCAS1, BCAT2, BET1, BET1L, BHLHE40, BMP8A, BPNT2, BSCL2, C1GALT1, C1GALT1C1, C2CD2L, CALR, CAMSAP3, CANT1, CAPN7, CAPN8, CAPN9, CAPNS1, CBFA2T3, CCND3, CD9, CDK5RAP3, CGREF1, CHRM1, CHST4, CILK1, CLPTM1L, CLTB, CMPK1, CMTM7, CMTM8, COG3, COG6, COPB1, COPB2, COPG1, CPD, CRACR2A, CRACR2B, CREB3L1, CREB3L4, CRELD2, CSRP1, CYP51A1, DAP, DCBLD2, DDOST, DIPK1A, DNAJB11, DNAJC10, DNAJC3, EDEM1, EDEM2, EDEM3, EHD4, EIF2AK3, EIF2AK4, EIF4EBP1, ENTPD4, ERGIC1, ERLN, ERN2, ETNK1, F2RL1, FAM114A1, FAM174B, FAM3C, FAM3D, FAR1, FCGBP, FGFR3, FHL1, FKBP11, FOXA3, FRY, FUT4, FUT8, FXYD3, FYRD1, GAL3ST2, GALE, GALK2, GALNT10, GALNT12, GALNT3, GALNT4, GALNT5, GALNT6, GALNT7, GALNTL6, GCC2, GCNT3, GFI1, GFPT1, GFUS, GGCX, GMDS, GMPPA, GMPPB, GNE, GNPNAT1, GOLGA5, GOLGB1, GOLM1, GOLPH3L, GOLT1B, GORASP1, GORASP2, GPR180, GPR20, GRK2, GSN, GUCA2A, GUK1, HDLBP, HERPUD1, HGFAC, HID1, HILPDA, HM13, HOMER2, HPD, HSP90B1, HSPA13, HSPA5, HYOU1, ICA1, ID4, IER3IP1, IFT20, IKBIP, INAFM1, ITGA2, JTB, KCNH3, KCNK6, KCTD14, KDELR2, KDELR3, KIF13A, KLF4, KLK1, KRTCAP2, LAMC2, LDAF1, LIPH, LITAF, LMAN1, LRRC26, LSS, MANF, MANSC1, MCF2L, MGAT3, MIA3, MKNK2, MLLT3, MLPH, MON1A, MORF4L2, MSMO1, MUC2, MYO5C, NAGA, NANS, NFKB2, NIPAL2, NUCB1, ODF2L, OSBPL2, OST4, OSTC, P2RX4, PACSIN1, PARM1, PCK1, PCSK7, PCSK9, PDIA3, PDIA4, PDIA5, PDIA6, PDXDC1, PGM3, PLA2G10, PLAUR, PLCB1, PLLP, PLPP5, PMM2, PPIB, PRRC1, PTGER4, PTPRR, PYGB, PYROXD1, QSOX1, RAB27B, RAB3D, RAMP1, RAP1GAP, RASA4, RASD2, RASEF, RASSF6, RCAN3, RELL1, REP15, RFC1, RNF39, RPN1, RPN2, RRBP1, S100A14, S100A16, S100A6, SAMHD1, SAR1A, SCAMP1, SCIN, SCNN1A, SDF2L1, SEC16A, SEC22B, SEC23B, SEC23IP, SEC24D, SEC61A1, SEC61B, SEC61G, SEC62, SEL1L3, SELENOS, SERP1, SGSM3, SH3BGRL2, SH3BGRL3, SH3PXD2A, SIDT1, SIL1, SLC10A7, SLC12A8, SLC16A6, SLC17A9, SLC1A5, SLC22A15, SLC22A23, SLC30A7, SLC35A1, SLC35A2, SLC35C1, SLC37A1, SLC37A3, SLC38A10, SLC39A1, SLC39A11, SLC39A7, SLC41A2, SLC50A1, SLC66A3, SLC7A4, SLC9D1, SMIM14, SMIM3, SMIM5, SPATS2L, SPCS2, SPCS3, SPDEF, SPINK4, SPPL2A, SPRYD3, SRD5A1, SRM, SRP72, SRP9, SRPRA, SRPRB, SSR1, SSR2, SSR3, SSR4, ST3GAL1, ST3GAL6, STARD3NL, STK38L, STT3A, STX17, STX5, STXBP6, SYBU, SYNGR2, SYNJ2, SYT7, SYTL2, SYTL4, SYVN1, TARS1, TBC1D30, TC2N, TDRD7, TFCP2L1, TFF3, TINAGL1, TLCD4, TLNRD1, TM9SF2, TM9SF3, TMBIM4, TMED2, TMED3, TMED9, TMEM123, TMEM165, TMEM183A, TMEM214, TMEM248, TMEM39A, TMEM63A, TMPRSS2, TMSB10, TNFAIP8, TNFRSF21, TNK2, TOM1L1, TOR3A, TPCN1, TPD52, TPSG1, TRABD, TRAM1, TRIM47, TSLIG3A, TSPAN1, TSPAN13, TST, TTC39A, TULP4, TVP23B, TXNDC11, TXNDC5, UAP1, UBA7, UFL1, UFSP2, UGGT1, UGP2, UTP11, VPS37C, WARS1, XBP1, YIF1B, YIPF3, YIPF5, YIPF6, ZBP1, ZBTB8A, ZC3H7A, ZG16

Column: jciinsight-7-153045-s290.xlsx-Differentiated_epithelial_cells-BEST4_OTOP2_colonocyte
Caption: Supplemental table 4
Genes (203): A1CF, AAMDC, ABCC3, ACSF2, ADCY5, ADI1, ADIRF, AGPAT2, AKAP7, AKAP9, ANKRD40CL, ANXA11, AOC1, AREG, ARL14, ATP6V0B, BEST4, BLVRB, BRI3, BSG, C19orf33, C1orf21, CA4, CA7, CAPG, CARD16, CCL15, CCND1, CCNYL1, CD151, CD55, CDA, CDC42BPA, CDHR2, CDHR5, CDK18, CEACAM1, CEACAM3, CEACAM5, CEACAM6, CFD, CFDP1, CHMP4B, CHP2, CIB1, CKB, CLDN3, CLDN4, CNTFR, COX17, CPNE8, CRIP1, CRYL1, CST3, CTSE, CYSTM1, DDIT3, DMBT1, DNASE2, DSC2, DST, ECE1, EFNA1, EPS8L1, ERLN, EXD3, FABP5, FCGRT, FGFBP1, FKBP1A, FNIP2, FRMD1, FTL, FXYD3, GADD45A, GADD45B, GNPTAB, GOLM1, GPA33, GPR15LG, GPRC5C, GRN, GSN, GUCA2A, GUCA2B, H2AJ, HEPACAM2, HES4, HID1, HIGD1A, HLA-A, HRCT1, HSD17B11, HSD17B2, HSPB1, ID1, ID3, IFNGR2, IFRD1, ISG15, ITM2C, KRT19, KRT20, KRT8, LAMB3, LAMTOR4, LGI4, LYPD8, LYZ, MAB21L4, MAFK, MDK, MEIS1, METTL21A, MISP, MPST, MSLN, MT1E, MT1F, MT1G, MT1H, MT1M, MT1X, MT2A, MXD1, MYH14, MYL6, MYO15B, MYO1B, MYOM1, N4BP2L2, NAE1, NBPF14, NEDD4L, NEURL1, NEURL1B, NHERF4, NICOL1, NPY1R, NUDT14, OTOP2, OTOP3, PCSK1N, PDE4C, PHLDA2, PLK3, PLXNA2, PMM1, POLD4, PPDPF, PRELID1, PRKCZ, PROX1, PRR15L, PRSS3, PTTG1IP, RABEP1, RHOC, RHOV, RIOK3, RNASET2, RPL37A, S100A10, S100A11, S100A6, S100P, SAMD9, SAMD9L, SCIN, SDCBP2, SELENOW, SERINC2, SFN, SH3KBP1, SLC16A3, SLC20A1, SLC67A1, SPATS2L, SPIB, SPINT1, SQSTM1, SRI, ST3GAL4, ST6GALNAC6, STAP2, TAX1BP3, TCF7L2, TDP2, TFF3, THOP1, TICAM1, TLE4, TM4SF5, TMC6, TMEM176A, TMEM176B, TMSB10, TOM1L2, TRIM15, TUBB2A, UBE2J1, VIPR1, VSIG2

Column: jciinsight-7-153045-s290.xlsx-EE_progenitor_cells-Early_EE
Caption: Supplemental table 4
Genes (188): ABHD3, ADAM28, ADRA2A, AK6, ALDH1L1, ALG13, ANGPT2, ANXA13, AOC1, AP1S3, AP4B1, APOA4, APOC2, AQP4, ARHGAP23, ARHGEF39, ARMC10, ASGR1, ATAD3A, ATM, AURKC, B3GNT7, BIRC5, BORA, C1QBP, CAPN2, CAT, CBX5, CCHCR1, CCNA1, CCNA2, CCNB2, CCR9, CDC25B, CDC45, CDCA8, CENPE, CENPP, CENPW, CNN2, CSRNP2, CYBRD1, DCK, DCUN1D3, DLL1, DMAC1, DSN1, DUS4L, EDNRB, EHF, ELOVL2, EMP1, ENDOV, ERFE, EYA2, FBLN1, FCGRT, FIGNL1, FRMD4B, FRS2, FYB1, GINS1, GJB3, GNG11, GOLM1, GPR35, GRIPAP1, GUCY2F, HMGCS2, HYAL3, IER5, IFITM3, IKZF1, ILF2, INMT, INPP4B, ISX, ITGAM, ITGB6, ITPK1, KIF22, KIF23, KTN1, KYAT3, LATS1, LCN2, LDHB, LIN9, LIPT1, LPXN, LRG1, MBNL3, MCMDC2, MIMS1, MOCOS, MPHOSPH6, MPP1, MS4A18, MTHFD2L, MYB, MYLK, NDUFAF1, NEK2, NOTCH1, NUP85, NUP93, OAF, OGT, P2RY1, PADI2, PARVA, PDCL, PECR, PHLDA2, PKN3, PLA2R1, PLAGL2, PLCH2, PLEK2, PLGRKT, PLK4, POGK, PPARG, PPP1R3B, PPP1R7, PRAP1, PRDX4, PRDX6, PRIM1, PRSS12, PSMG1, PTPRU, PUS1, RAB5B, RACGAP1, RASGRP3, RBM20, RFC4, RNF122, RPL32, RPL7A, SCLT1, SCMH1, SDC1, SEC14L1, SIPA1L2, SKA3, SKP2, SLC11A2, SLC25A13, SLC2A5, SLC38A4, SLC46A1, SLC4A1AP, SLC4A4, SLC51B, SLC5A3, SLC75A1, SLPI, SMAD3, SMIM3, SMO, SMPDL3B, SPP1, TACC3, TC2N, TFPI, TGFBI, TGFBR3, THOC5, TLR1, TMA16, TMCC1, TMEM125, TMEM171, TNFRSF10B, TNFRSF11A, TRIM31, TRIM72, TRPS1, USH2A, VEZT, VKORC1L1, WDR83OS, WNK2, ZCCHC9, ZFP36L1, ZWILCH

Column: jciinsight-7-153045-s290.xlsx-EE_progenitor_cells-Early_Intermediate_EE
Caption: Supplemental table 4
Genes (60): ABCC4, ABL2, ACADSB, ADNP, AMOTL1, ATF7IP, ATOSA, BCL2, BCL7A, CALCOCO1, CCNG2, CDC14B, CTNND1, DDIT4, DMPK, EFNA4, FGD4, FGD6, FOXO6, FZD2, GADD45G, GPC2, GPSM1, GRK5, HRH3, JUP, KIT, LAMA5, LDB3, LFNG, MARCKSL1, MEX3A, MEX3D, MICAL2, MYCL, NEK6, NEUROG3, OSBPL8, PABPC1L, PBX1, PDHA1, PITPNC1, POC1A, PPM1L, PPP1R16B, RBFOX2, RBMXL1, RYBP, SLC39A2, SMARCAD1, SNN, SOX4, STMN1, SULF2, TEAD2, TGIF2, TUBB2B, WNT9B, YES1, ZFP2

Column: jciinsight-7-153045-s290.xlsx-EE_progenitor_cells-Intermediate_EE
Caption: Supplemental table 4
Genes (83): AKNA, AMOTL2, ARVCF, ATAT1, ATP2C2, BRSK2, CBLB, CBLL1, CBX2, CD40, CEP97, CHSY1, CIAO1, CLDN6, CRPPA, CTXN1, DACH1, DBN1, DENND2A, DPYSL5, DST, ELAVL4, FAM171A2, GADD45A, HDAC7, HIF1A, HOOK1, INPPL1, JADE3, KIF16B, KLHL24, KRT7, LYPD1, MEGF11, MEX3B, MFGE8, MFNG, MMS22L, MXI1, NCKAP5, NEUROD2, NHLH1, NPTX1, NUMBL, NWD1, OOEP, ORC6, PARD3, PAX4, PDE1C, PIK3R3, PLK5, PLPPR3, PPM1N, RCOR2, RDH16, REG3A, RFX3, RHD, RPH3AL, SBK1, SEMA4C, SETBP1, SLC35D3, SMARCD2, SNX16, SPSB3, TAMALIN, TBC1D9, TEAD1, TMEFF1, TMEM44, TMEM8B, TNKS, TOX3, TRIM13, TUBB3, UBXN10, VAV3, WEE2, YPEL1, ZFP82, ZMYM2

Column: jciinsight-7-153045-s290.xlsx-EE_progenitor_cells-Intermediate_Late_EE
Caption: Supplemental table 4
Genes (399): ABCA1, ABCA7, ABCG1, ABHD15, ABI2, ACSL6, ACTL6B, ADGRL1, ADI1, AGTPBP1, AMN1, APBB2, APLN, ARHGAP22, ARHGEF2, ARHGEF7, ARL16, ARL6, ARMCX1, ARRB2, ARRDC4, ARSB, ARX, ATF6, ATG4A, BAMBI, BBOF1, BBS9, BCL6B, BCORL1, BRSK1, BTBD17, BTBD3, CACNA1A, CACNA1C, CACNA1H, CACNA2D1, CACNB3, CAMK2N2, CAPN10, CAPN5, CAPSL, CASP9, CBX6, CCDC92, CDC42EP3, CDK14, CDKL2, CDKN1A, CDKN1C, CDKN2D, CELF2, CELF3, CELSR3, CEP170, CHGB, CHPF, CITED2, CLDN4, CLXN, CMTM3, CNOT6L, CPLX2, CREBRF, CRYBA2, CTDSPL, CTSL, CTSO, CUL7, CYP4B1, DACT1, DAPK1, DDAH2, DDC, DDHD2, DENND5A, DIP2C, DNAJC12, DNAJC18, DNAL1, DNER, DOCK6, DTX3, DUSP16, DUSP18, EID1, EID2, EIF4E3, ELL2, EML1, EML5, ETS1, FAM131A, FAM216A, FAM219A, FAM43A, FBXL16, FBXO10, FBXO30, FBXO42, FBXO44, FBXO9, FEV, FFAR2, FGD2, FGF14, FJX1, FLCN, FRMD4A, FRS3, FRY, FSD1L, FZD6, GCH1, GCNT2, GDAP1L1, GFRA3, GNG2, GNPTG, GPR153, GPRASP1, GPRASP3, GPRIN1, GRINA, GRK3, GSTZ1, HK2, HMGN3, HOMEZ, HPCA, HS1BP3, HSBP1L1, HSF2, HSPA4L, HUNK, HYCC1, ICA1, ICOSLG, IDS, IFT122, IGSF21, IGSF8, IL18R1, ILDR1, INSM1, ITGA9, ITPR1, JAM3, JPH4, JUN, KANK2, KAT2B, KCNAB3, KCNB2, KCNC1, KCNH2, KCNH8, KCTD15, KCTD2, KIF3A, KLHL7, KLHL8, KRT85, LAMA4, LANCL3, LDB1, LDLRAD3, LEFTY1, LHFPL2, LMX1A, LRP11, LRP8, LRRC24, MADD, MAFF, MAGED1, MAGED2, MAML3, MAN1C1, MAP1A, MAP1B, MAP3K2, MAP3K5, MAP9, MAPK15, MAPK7, MAPK8IP1, MAPRE3, MAST3, MBOAT2, MBOAT4, METTL27, MFHAS1, MGLL, MICAL2, MICALL1, MICU3, MTCL2, MTMR11, MTMR7, MYEF2, MYLIP, MYRF, MYT1, NANOS1, NAV1, NBEA, NBEAL2, NCALD, NCKAP5L, NEFM, NEUROD1, NFRKB, NISCH, NKX2-2, NLGN2, NOVA2, NPHP1, NRP1, NRP2, NT5C2, OLFM1, ONECUT2, PACC1, PACSIN1, PAK3, PAPPA2, PCLO, PCMTD2, PCP4, PCSK1, PCYT1B, PDK3, PDZRN3, PGGHG, PHIP, PHLDB2, PHLPP2, PIK3C2G, PIM2, PIP4K2B, PIP5K1C, PITX2, PKDCC, PLCH1, PLSCR4, PLXNB1, PNMA1, PNMA2, PNMA8B, POLR3B, POMT2, POU6F1, PPFIBP1, PPL, PPP1R26, PRKACB, PRKAR1B, PRKX, PRMT2, PRRG2, PRUNE2, PTPRG, PTPRN2, PTPRS, PYCR2, RAB11FIP2, RAB12, RAB3C, RAP1B, RAP1GAP2, RASAL2, RBFOX3, RCOR3, RET, REV3L, RFX2, RFX6, RGS7, RHOB, RIC3, RICTOR, RIIAD1, RIMBP2, RIMS2, RLF, RNF214, RNF217, RO60, ROM1, ROR2, RPRML, RRM2B, RSPH9, RSPO4, RTL5, RTN2, RUFY1, RUFY2, RUNDC1, RUNDC3A, RUNDC3B, RUNX1T1, SCAPER, SCN3A, SELENON, SERPINI1, SESN2, SH2D5, SLC18A1, SLC25A4, SLC29A4, SLC36A1, SLC38A11, SLC38A9, SLC4A8, SLCO2A1, SMPD1, SNAP25, SNX15, SOBP, SOCS5, SPAG1, SPIRE1, SPRED3, SPTBN2, ST18, ST6GALNAC4, STAC, STK36, STXBP1, STXBP5L, SUOX, SYN2, SYT13, SYT5, SYT7, SYTL5, TAC1, TBC1D12, TBC1D16, TCEAL1, TCHP, TCP11, TCP11L2, TENM4, TEX36, TLE3, TLE6, TM4SF4, TMED8, TMEM158, TMEM184C, TMEM220, TMEM67, TNFRSF12A, TPH1, TRIM24, TRIM3, TRIM62, TRIQK, TRPC7, TSHZ1, TSPYL4, TTC8, TTLL7, TTYH1, TUBA1A, TUBB4A, TULP2, TWF2, UBE2O, UBQLN2, UPB1, VASH2, VCAN, VIM, VMAC, VPS37D, VPS9D1, VTI1A, VWA5B2, WDR47, WDR6, WDR7, WHRN, XPNPEP2, XRCC4, YPEL3, ZBTB4, ZC2HC1A, ZCCHC12, ZDHHC14, ZFHX2, ZFP28, ZFP62, ZFP90, ZNF512B, ZNHIT2

Column: jciinsight-7-153045-s290.xlsx-EE_progenitor_cells-Late_EE
Caption: Supplemental table 4
Genes (529): A4GNT, ABCA2, ABCB9, ABCC1, ABCC3, ABCC5, ABCC8, ACER1, ACVRL1, ADAM15, ADAM23, ADCY1, ADCY2, ADGRD1, ADGRF5, AFP, AGFG2, AGR3, AIFM2, AKAP6, ALDH4A1, AMIGO1, AMIGO2, AMIGO3, ANK3, ANKRD6, ANXA5, ANXA6, AP1S2, AP2A2, AP3B2, APBA1, APBB1, APLP1, APPL1, ARC, ARG1, ARSA, ASIC5, ASPH, ASPHD1, ATF3, ATF5, ATG9A, ATP23, ATP2B4, ATP6V0D1, ATP6V0E2, AVIL, BACE1, BAIAP3, BCAM, BEX2, BEX3, BICD1, BMP1, BNIP3, BTD, CACNA1D, CADPS, CAMK2B, CBX4, CBX7, CCDC136, CCDC184, CCDC24, CCDC74A, CCK, CCL28, CD177, CD44, CD81, CDC42BPG, CDC42EP2, CDHR5, CDK18, CDK5R2, CDON, CEACAM18, CELF6, CELSR1, CHD1L, CHGA, CHRNB2, CHST8, CIBAR2, CITED1, CLMN, CLN3, CLTRN, CNR1, COL15A1, COL17A1, COL27A1, CPA2, CPE, CPLX1, CPN1, CRP, CRY2, CSPG5, CTSF, CUL9, CXXC4, DAGLA, DCBLD1, DCT, DHRS13, DIRAS2, DISP2, DLC1, DNAH9, DNAJB4, DNM1, DPP4, DPYSL3, DTWD1, DUSP1, DUSP2, DYNC2LI1, ECE1, EGFR, EGR1, EGR2, EGR3, ELF4, ELMO3, ELMOD3, EMB, EML3, ENPP5, ENTPD3, ENTPD5, ENTPD8, EPHA2, ESPN, ESYT1, ETNK1, ETV1, EVA1B, FABP5, FAM174B, FAM217A, FAM221A, FARS2, FBLN2, FBXO6, FFAR3, FFAR4, FGL2, FKBP5, FLOT1, FLOT2, FMO1, FNIP2, FOS, FOSB, FST, FSTL1, FSTL4, FUT2, FXYD2, FXYD6, GAA, GABRB3, GAS7, GATM, GCG, GCK, GCLC, GDE1, GDF15, GEM, GGCX, GHRL, GIGYF1, GIP, GLIS2, GMPR, GNAI1, GNAO1, GNAZ, GNG12, GNG4, GNL1, GPC4, GPR119, GPX3, GRAMD1A, GRB14, GRIK5, GSDMA, GSTK1, GSTO1, GSTT1, GUCY2C, GXYLT2, HAP1, HCFC2, HDC, HEXB, HHEX, HIP1, HK1, HS6ST2, HTR1D, IAPP, IER2, IFFO1, IFT57, IGFBP3, IKBKE, IKZF4, IL17RE, IL22RA1, IMPACT, IMPDH1, INHBB, INPP4A, INPP5J, INTS6L, IQCE, IQSEC2, IRF2BPL, IRS1, IRS4, ISL1, ITGAL, ITLN1, ITM2C, JAZF1, JUNB, KBTBD7, KCNB1, KCNG2, KCNJ11, KCNJ3, KCNJ5, KCNK2, KCNT1, KCTD11, KCTD17, KIDINS220, KIF12, KLB, KLC2, KLF2, KLHDC8B, KLHL13, KLHL31, KLHL32, KY, LECT2, LEMD2, LGALS3BP, LHX1, LIN7A, LMO3, LPL, LRRC75A, LTK, MAGEH1, MAN2A2, MAP2, MAP4K2, MAP6, MAPK4, MAPK8IP2, MAST2, MCTP2, MTCL3, MTHFD1L, MTURN, MYL7, N4BP1, N4BP2L1, NAP1L5, NAPEPLD, NARS2, NCAM2, NCOA7, NECAB2, NEK5, NEO1, NETO1, NETO2, NFASC, NHERF4, NPDC1, NPTX2, NR1I4, NR4A1, NR4A2, NRN1, NRXN2, NT5C3A, NT5E, NTS, NUAK2, NUDT10, NUDT11, NUDT13, NUP210, OGFOD2, OGFOD3, OLFML3, ONECUT3, ORMDL3, OSBPL6, OTULINL, P4HTM, PALLD, PAM, PAPSS2, PARM1, PAX6, PCSK1N, PCSK2, PCSK4, PDE2A, PDK4, PDXK, PER2, PEX5L, PFKFB3, PGBD5, PGC, PIANP, PICK1, PID1, PIK3R5, PKIA, PKIB, PKLR, PLA2G12B, PLA2G2D, PLA2G2F, PLB1, PLCG2, PLCXD3, PLEKHG6, PLEKHM3, PLEKHN1, PLPPR2, PLXNC1, POFUT4, POLG2, POMT1, PPAT, PPP1R13B, PPP1R15A, PRAF2, PRKG2, PRNP, PRODH2, PROS1, PRPS1, PRR33, PRXL2A, PSAT1, PTGER3, PTK2B, PTPRH, PTPRN, PWWP3B, PXK, PYY, QDPR, QPCT, RAB31, RAB36, RAB37, RAB3B, RAB6B, RAI2, RAMP2, RAMP3, RAP2A, RASAL1, RASD1, RBP2, RBP4, RBPMS, RCN1, REG4, REM2, RESP18, RFNG, RGL2, RGL3, RGS11, RGS14, RGS17, RGS4, RHOC, RNF130, RNPEPL1, ROGDI, RORC, RPP25, RPRM, RRAS, RSPH1, RTN1, RUSC2, RWDD2A, S100A1, SACK1F, SAMD9L, SCAMP5, SCARB1, SCG2, SCG3, SCG5, SCGN, SCIN, SCT, SDCCAG8, SELENOP, SEMA4G, SERTAD1, SEZ6L2, SFXN2, SGSM1, SH3GLB2, SHISA2, SIAH2, SIPA1, SLC12A7, SLC15A1, SLC16A11, SLC16A6, SLC17A9, SLC18A2, SLC19A1, SLC22A17, SLC25A1, SLC25A53, SLC26A4, SLC35G2, SLC5A9, SLC67A2, SLC6A19, SLC6A7, SLC8A1, SMARCA1, SNPH, SOCS1, SOWAHB, SPEF1, SPEG, SPOCK1, SSBP2, SST, SSTR1, SSTR5, ST8SIA3, STARD5, STEAP1, STON2, STRADB, STX1A, STX4, STXBP5, SYP, SYT14, TAP2, TBC1D2B, TCAF2, TCEAL5, TEKT2, TENT5A, TH, TMEM106A, TMEM107, TMEM108, TMEM200A, TMEM231, TMEM25, TMEM38A, TMEM64, TMIGD3, TMPRSS7, TNFRSF11B, TNFRSF21, TPSG1, TPST1, TRANK1, TRIL, TRIM35, TRIM47, TRIM67, TRPA1, TRPC4, TRPM2, TSPAN1, TSPAN2, TSPAN9, TSSC4, TTC22, TTLL3, TUFT1, UACA, UAP1L1, UCN3, UFSP1, UNC13A, UNC5A, UNC79, UNC80, UPK1B, UPP1, USP18, USP20, USP35, VASH1, VGF, VOPP1, VPS33B, WDSUB1, WFIKKN2, WIPI1, WNK4, XYLB, ZDHHC17, ZFP36, ZFP92, ZNF568, ZNFX1
